Paper: PMC9895063
Gene lists read by software from the paper's tables and supplementary files (Rummagene). Names were converted to human gene symbols, whatever the organism studied; row order is not kept.

Column: 41419_2022_5470_MOESM4_ESM.xlsx-Cell_population_proliferation-SF; 41419_2022_5470_MOESM4_ESM.xlsx-Cell_migration-SF; 41419_2022_5470_MOESM4_ESM.xlsx-DNA_repair-SF; 41419_2022_5470_MOESM4_ESM.xlsx-Cellular_senescence-SF; 41419_2022_5470_MOESM4_ESM.xlsx-Cell_death-SF; and 2 more
Caption: factors from the Encode project. The knockdown of 6 splicing factors (U2AF2, TAF15, SRSF1, RBM**3**)  Supplemental Table 3
Genes (19): SFPQ RBM39 FUS PCBP2 PCBP1 U2AF2 HNRNPL HNRNPK SRSF1 RBM22 RBFOX2 SNRNP70 PRPF4 NONO PTBP1 HNRNPUL1 U2AF1 TAF15 SRSF9

Column: 41419_2022_Article_5470.nxml--Cellular_process
Caption: on functions of spliceosome proteins not associated with alternative splicing of mediator genes (Table **1**)  Impact of splicing factors overexpression/mislocalization on cellular processes in cancer cellsCell proliferation, migration and invasionhnRNP Q1RBFOX2SRSF2Cell cycle progression, mitosisRBM10SF3A2PRP31EFTUD2SNRNP200DNA repairFUSRBMX/hnRNP GSFPQ–NONOYB-1RNF8hnRNP URNF113ACIRBPCell deathDHX32hnRNP KSRSF1SIRT1DDX5Cellular senescenceSRSF3
Genes (17): SRSF2 SRSF3 YBX1 PRPF31 RNF113A DDX5 RBM10 SF3A2 SIRT1 RBFOX2 SRSF1 EFTUD2 CIRBP FUS SNRNP200 RNF8 DHX32

Column: 41419_2022_5470_MOESM3_ESM.xlsx-Cell_population_proliferation-SF; 41419_2022_5470_MOESM3_ESM.xlsx-Cell_migration-SF; 41419_2022_5470_MOESM3_ESM.xlsx-DNA_repair-SF; 41419_2022_5470_MOESM3_ESM.xlsx-Cellular_senescence-SF; 41419_2022_5470_MOESM3_ESM.xlsx-Cell_death-SF; and 2 more
Caption: whose expression but not splicing changed in response to these splicing factors’ knockdown in HepG**2**  Supplemental Table 2
Genes (42): SMNDC1 TRA2A HNRNPUL1 RBM22 FUBP3 PCBP2 PPIG HNRNPK TIAL1 HNRNPM SRSF9 NCBP2 BUD13 PRPF4 AQR SRSF1 MATR3 HNRNPC SRSF7 RBFOX2 TIA1 QKI TAF15 HNRNPL RBM15 DHX30 FUS ILF3 EFTUD2 U2AF1 DDX52 HNRNPA1 PCBP1 DDX3X PRPF8 LARP7 HNRNPU SF3A3 U2AF2 SF3B4 SFPQ PTBP1

Column: 41419_2022_5470_MOESM3_ESM.xlsx-Cellular_senescence-expression_eclip_up_senescence
Caption: whose expression but not splicing changed in response to these splicing factors’ knockdown in HepG**2**  Supplemental Table 2
Genes (6): CDKN1A SMC6 ZMPSTE24 MAP2K7 CDK6 BCL6

Column: 41419_2022_5470_MOESM3_ESM.xlsx-Cellular_senescence-expression_eclip_down_senescence
Caption: whose expression but not splicing changed in response to these splicing factors’ knockdown in HepG**2**  Supplemental Table 2
Genes (8): SRF HMGA1 ID2 TERT BCL6 YBX1 PRKCD SMC5

Column: 41419_2022_5470_MOESM2_ESM.xlsx-Cell_population_proliferation-SF; 41419_2022_5470_MOESM2_ESM.xlsx-Cell_migration-SF; 41419_2022_5470_MOESM2_ESM.xlsx-DNA_repair-SF; 41419_2022_5470_MOESM2_ESM.xlsx-Cellular_senescence-SF; 41419_2022_5470_MOESM2_ESM.xlsx-Cell_death-SF; and 2 more
Caption: cell cycle regulation, DNA repair, and cell death (Fig. 2A, Supplemental Methods, Supplemental Table **1**)  Supplemental Table 1
Genes (75): FUS CPSF6 PTBP1 SNRNP70 RBM15 SF3A3 QKI PRPF8 SART3 MAGOH ILF3 DHX30 TIA1 RBM17 FUBP3 HNRNPU SFPQ HNRNPA2B1 PABPC1 EWSR1 KHDRBS1 SRSF3 RBM22 SF1 CCAR1 HNRNPD LARP7 PPIG HNRNPC U2AF1 PRPF4 EFTUD2 DDX24 ILF2 RBM25 CPSF7 HNRNPL DDX28 RAVER1 PCBP2 NCBP2 HNRNPA1 SF3B4 DDX52 RBM39 SRSF1 TAF15 RBFOX2 U2AF2 BUD13 SMNDC1 MATR3 TFIP11 DDX3X NONO TIAL1 GEMIN5 SNRNP200 SRSF7 PCBP1 DDX5 SF3B1 HNRNPUL1 GPKOW HNRNPM SRSF9 CIRBP SRSF5 PUF60 TRA2A HNRNPK HNRNPF HNRNPA0 EIF4A3 PRPF6

Column: 41419_2022_5470_MOESM2_ESM.xlsx-Cellular_senescence-expression_splice_down_senescence
Caption: cell cycle regulation, DNA repair, and cell death (Fig. 2A, Supplemental Methods, Supplemental Table **1**)  Supplemental Table 1
Genes (6): HRAS NSMCE2 RBL1 PNPT1 PAWR YPEL3

Column: 41419_2022_5470_MOESM5_ESM.xlsx-RNA-seq-shRNA_knockdown_experiment
Caption: obtained from the ENCODE project website at http://www.encodeproject.org via accession numbers in Supplemental Table **4**  Supplemental Table 4
Genes (75): U2AF2 RBM15 KHDRBS1 AQR TRA2A HNRNPK PTBP1 HNRNPUL1 DDX28 DDX3X MAGOH SF3B4 SNRNP70 DDX52 ILF2 SRSF3 SMNDC1 NONO SF1 SNRNP200 HNRNPA0 BUD13 HNRNPF SRSF1 U2AF1 RAVER1 TFIP11 PABPC1 DDX5 TIAL1 DDX24 PUF60 RBM17 NCBP2 TIA1 PRPF8 ILF3 CPSF6 GPKOW HNRNPA1 DHX30 GEMIN5 FUBP3 HNRNPC HNRNPL SRSF5 QKI EWSR1 SART3 SF3A3 PCBP2 MATR3 RBM22 CCAR1 HNRNPU TAF15 SRSF9 PPIG CPSF7 SFPQ SF3B1 RBM39 HNRNPA2B1 RBM25 PCBP1 LARP7 HNRNPM CIRBP PRPF4 HNRNPD RBFOX2 SRSF7 EIF4A3 PRPF6 EFTUD2
